Paper: PMC11913091
Source: Rummagene, which extracts columns of genes from supplementary tables. Genes are given as human symbols even where the study used another organism, and not in the table's order.

Column: dgae730.nxml-Table_1-Gene
Genes (9): IGF1R, FGFR3, HMGA2, CCDC8, BRAT1, PLAG1, IGF2, CHD7, SBDS
